Paper: PMC12443626
Source: Rummagene, which extracts columns of genes from supplementary tables. Genes are given as human symbols even where the study used another organism, and not in the table's order.

Column: 41586_2025_9272_MOESM4_ESM.xlsx-b_BinaryDiseaseOutcomes-Unnamed_24
Genes (1656): EYS CD2 SMAD6 EEIG1 MRGPRE FAM222B SH3TC2 RSPO3 TMED10 NLGN1 SNRPC HSF1 CYP20A1 HLA-DQB1 DENND2A NBPF14 LCE3D PLOD2 CFDP1 DNASE1L3 SLC10A2 BMP3 CYLC1 ARID5B LGR4 HLA-DRA CABLES2 MYLIP PRKAG2 FAM185A CHMP4B TNNI1 ZNRF3 ST3GAL5 ZFPM2 ARHGAP42 PXN CRADD IL9R ECRG4 LRRC43 FES ATP11A SLC38A3 TICRR IL23R ACSL5 MLXIPL TNS1 SMAD7 UBE2G1 CSH2 PAPPA2 PEPD BORCS5 RAC1 VWA3B COG6 TBXAS1 ATP23 TENM4 CLDN14 CPLANE1 THSD7A NCALD CD69 C20orf203 KRTCAP2 PIK3R5 OSTCP2 BLTP3A BCL2 CACNA1D CRISPLD2 FGG KCNQ1 FAM131A IFITM2 HNF1A PLCB1 KCNAB2 UNC13D DCUN1D5 SETBP1 FRMD8 SNX32 CCR3 ADRB1 SLC25A26 IRF4 MAFB PSMA4 ICE2 ZCCHC7 WDR36 RSRC1 PHACTR1 MED24 TNRC6A ATM RXFP2 SLC9A4 MLH3 TBX20 CDC123 GALK1 CFAP47 ACBD4 GPN1 SLC17A1 MAML3 RAB7A NUDC MAP2K7 BLTP1 HBS1L FNDC3B DEPDC1 SYCP2L YAF2 MFAP4 LIN28A TMEM236 GPSM3 FAM220A PRKN TSPAN8 PLEKHA7 ZNF423 SIPA1L1 FRK PLS1 SLC34A1 CDK10 KYNU HLA-F MGMT BMP6 VAMP7 ABCB10 SRGAP2 FOXP1 HIVEP3 ASXL1 STAT3 HGFAC IPCEF1 IREB2 ZNF664 CACNA2D3 EHBP1L1 H1-2 GRID2 JAG1 DYDC2 CYP26A1 TACC2 PLB1 CUL3 FBXO32 SPPL3 COL2A1 PRIM2 KANK2 HIBADH RAD50 CCL20 ATXN2L F2 UBE2H HSPBP1 CD226 IL6R SULF1 MPHOSPH9 PTK2 SLC4A5 FRMD4A SIGLECL1 ENO3 KIF1B RIMBP2 MSL2 NYNRIN RPUSD2 SLC39A5 BMAL1 MCF2L CUBN IFT140 BBOF1 FCHO2 PLXNC1 FAR1 TNRC6B NPLOC4 TCEAL5 NBEA DNAJC17 ATAD5 ADAMTS4 LRP2 PNO1 HPR IKZF1 ANAPC4 SRSF2 SHANK3 ZC3HC1 PALM2AKAP2 DDX1 RRP1B FYN ELAVL2 TSPAN15 TMCC2 RFC1 PANX1 LRRC34 TFAP2D IGF2BP2 PSMD5 NLN RIPOR2 TNFRSF1B MBNL1 AP3S2 TNFRSF18 GPM6B CPT1C CORO2A TCF4 PGPEP1 BCKDK SP9 SLC4A10 TRAF3IP2 ERBB4 MYBPC3 SOX6 IPO11 MYLK4 GATA5 RPL22L1 ZC3H7B PLAC1 PLEKHA1 DLAT KIF26B PDSS2 ASTN2 FBXO10 ADCY7 BNC2 DDX6 WNT10A CHST11 IQCE SLC27A6 ILDR2 LRP5 QKI KCNQ5 CLSPN FGD2 RIN3 ZDHHC12 TNFRSF14 PLXNA4 GPBP1 PCGF3 SRP54 COL11A1 TRPV5 BHLHE40 MYO1H SH2B3 OSBPL10 ALK SOS2 FUT3 ZNF831 IKZF4 H2BC6 DPYD ZCCHC12 STC1 ABCA6 MARK3 WWP2 F9 FNDC1 MAPK6 HMGA2 SLC35A1 TNFRSF11A FMN1 LEF1 TIMD4 NOS2 ALOX15 PRKAR1A SORD BCL2L11 ASAH1 CALCRL INTS3 RNFT1 FAM8A1 FGD6 HMCN1 CABCOCO1 SMG6 GMDS CCND1 PDZK1 TMEM147 KLHL23 SHISA4 GALNT2 CTCF NRG4 ICA1L RCAN1 ATG4B FGF18 HDAC9 CYP2A6 FOSL2 CDKN1A ABCB1 PDCD6 CHM SAMD4A MCUB DPY19L2 KCNK3 HS6ST3 LINC02210-CRHR1 RPL3L HTRA1 LRP1B SPTBN1 LSP1 CERS6 NT5C2 SLC25A21 REL IKBKB AKAP12 TSHR A2M SRPX UHRF1 WNT5B FLT3 UNC13C FSD1L GAST C1QTNF6 PKP2 POU2F3 CYB561A3 SSH2 PROS1 HCLS1 SPINT2 GDF5 TTN DRD4 MET HMGCS1 RSPO4 ATP1A2 NHERF2 CHMP6 RAD51B PKD2L1 EBF1 FAT3 ERICH1 TSEN15 KIF11 LZTFL1 HCRT CCDC80 PIEZO2 PLCE1 JMJD7-PLA2G4B SCEL EEFSEC ALG14 AHCYL2 FER SMCHD1 IL18R1 RELN PRKD1 SPIDR HOXC13 KLHL31 MARCHF1 TNFRSF8 ANXA6 MYH11 RBM41 ARPIN CNTNAP5 ACSL1 RARB CRYBG1 NBPF9 IGF1R AUH LSAMP IL11 ADGRG7 MRAP POM121L2 SLC8A1 CACNB2 DNMT3B MERTK EPS15L1 BANP RASA2 MAPKAP1 HSF2BP TOP6BL TTC27 MEX3A VEGFC SLC48A1 AQP1 WDPCP RUNX2 PHLDB2 ST3GAL1 TCN1 FGD5 GIGYF1 TIPE1 CLIP1 AKR1C3 IL1RAPL2 SH2B1 SYMPK OTULINL HOOK3 BCL7A APOB HDLBP ARHGAP24 TAP2 HMCN2 CKB CHRNB1 HLA-DQA1 SEMA5B JAZF1 ARHGAP26 CAPRIN2 HRCT1 NPNT NDUFAF7 CARD11 MIMS1 ORC4 ZC3H4 RASGEF1B DMTN RNF5 CDC16 RGL3 HNRNPUL1 ZNF18 RFLNA RERE GPATCH1 RBFOX1 KATNIP EOGT THEM6 PSTPIP1 DLEU7 AKAP13 MYO9B ALDH16A1 HIVEP2 ANO1 TSLP HLA-B PALB2 BICD1 PTPN22 ACE FN1 ISG20 NEMF CDC42BPA IP6K1 ERGIC1 CAND2 CA10 PNLIPRP2 SUGCT MAST2 BEND7 PIP4K2B RMI2 MAD1L1 SERPINA1 KCNQ2 CSNK1G2 FAF1 HACD3 PTPRN2 TBL1XR1 FGFRL1 PAQR5 TGFB1 MECOM PSMA5 TBX18 AKR1A1 PNKD CX3CR1 AMPD3 WDR70 SLBP GINS2 IRAG1 HOXC4 F8 SLC1A3 MPP7 UBA52 VKORC1 CDC27 ANKRD50 TGFA WNK1 RAPH1 FMN2 PRDM6 TERT SLC35F4 AKAP6 TUFT1 CAMK4 CAMSAP2 SMOC1 IL13 ABCB11 CHMP1A HIKESHI SLC2A9 PROCR IL17RA POU2AF2 RIPK3 GNB5 CAV1 ABCB9 MNT GPR137B COL6A1 PKP4 BET1L ROBO2 GRIK5 IDH2 EHBP1 NRG2 STAT4 ARMC9 GUCY1A1 TG WHR1 CHST3 DUXA ZNF91 PWWP3A KCNJ11 RSBN1L SUPT3H BCAR1 TECTA SYT14 CAMK1D CIART HELZ CPAMD8 MYOCD ZFPM1 GAA NCAM1 ADAMTS17 FOXK1 ABCG8 LRCH2 ATXN1 EML1 EPM2A CCDC178 ANKRD11 DCC ZMIZ1 TTC39B MAT2A APOA1 HORMAD2 C3 SPATA13 NCR3 PPFIA4 ZC3H12D MON1A VSX2 ARHGEF3 GSDMB SIRAL2 ALDH18A1 IL7R SLC35F1 SOX13 GATAD2A CDK12 CEP89 ITK VWA8 TP53 CHEK2 SLC44A2 NPR1 UGT1A10 ADAMTSL3 XCL2 DIP2B ITGA1 HAPLN4 GSG1L IKBIP UNC45A CORO7 ENSA LRP1 MYOC USP34 BAG3 RPS6KA5 BMPR1B SEC61B PKHD1 EFTUD2 SLC45A2 CRIPTO3 CLMN BMERB1 LCORL SLC16A9 ADCY5 NKAIN2 IL33R NSF FMNL2 RAB20 PDE7B SCAMP1 NDFIP1 UBAC2 GOLGB1 CEP85L PRUNE2 SMOX FAIM GCNT3 MIDEAS MRAS CCDC88B TMPRSS6 UNC5C MICOS10 CLCN6 NIN AOPEP ATXN7 ST6GAL1 ELL TBX21 GAS7 FAF2 VAX2 RBMS3 CHRNB4 STAT6 PLCG2 SELENOP SH3PXD2A PCCB SLC7A1 DTNB MAP1S DNASE1 P4HA2 ACOXL CRLF1 CHD6 VAV3 POLD3 LOXHD1 ZNF217 RBBP8 LIN28B DUSP19 DGKB SLC44A1 MBNL2 TRIB2 KCNJ5 C1QTNF7 HDAC7 MLH1 RALGPS1 SEMA4B ADAMTS3 LRBA ARID1A IKZF2 SLC30A8 DACH1 RAP1GAP NEUROD2 SF3B1 DPF3 THADA TRIM5 TYR TNFRSF13C RNF150 SCARB1 HEATR5B VEGFA NFKBIL1 ZAN TIMMDC1 SYNDIG1 RGPD1 FAM227B CWC27 DPP4 GLB1 UXS1 WNT3A HBB NEUROG3 ARAP1 SLC34A3 FAM13B FAIM2 HTR4 TFEB SMARCA2 OTOGL OTOG SFRP4 GLIS3 C12orf42 CFH NOS3 NAA16 OPRL1 MYO18A ABO GLIS1 ARHGEF12 WFS1 FBXL13 SKIC2 KDM4C PRPF6 FAM120A ITGB8 H2BC12 LINGO1 NME7 SCAMP2 PPP2R2B ESR1 ZFP91 WDR5B NAV2 SHISA6 SOX7 TRHDE NEK6 MORC3 GFRA2 ZNF800 SCAF4 MMAA DPPA4 BUD13 FADS1 SHANK2 FAM135B COX19 SLC29A2 ARRDC2 GRIA4 SEMA3A FXN TRAPPC9 RGS14 GNA15 CYTH1 WLS ARSG HEPH FCER1G SPATA32 DGKD MAEA SNED1 PSCA DNAJC24 LOX SOCS1 NUCKS1 OR10J5 CTRB2 STK25 DOCK7 KRT80 EPHA3 TPO KIRREL3 F5 MAP2K6 VEGFB IRF5 IQGAP1 GC GABRG3 RPRD2 HFE SPAG16 LPL NOX4 FRYL WNT16 RORA USP4 JAK1 STXBP6 ZBTB20 CSF1 SLC2A12 COBLL1 LMX1B DNAJC13 PTCH1 PLCD1 FUT2 ZNF318 GDF7 SERTAD2 AAGAB UNC5B BCL3 CUX2 EXT1 ARHGEF6 ROBO1 SPON2 SMAD2 ADAMTS9 MDFI RABGAP1L GNB4 DRG1 BANK1 CDH18 NCOA5 CADPS2 ELN CDH4 PCSK9 IPO8 EXD2 KIAA0513 SIGLEC1 GFI1B SLC25A37 WNT7B SH2D2A ZNF841 CHRNA4 SDCCAG8 R3HCC1L RNF157 NTN1 TAGAP GCSAML IQGAP3 BMP5 CLEC16A EYA2 NPC1L1 DNAJB4 UBE2L3 TRPM6 PLEK FAM25C LHFPL2 FERMT2 RAB2A MED12L CFAP36 ATPAF1 DDIAS IQCN RMC1 CASP7 ZFHX3 SEPTIN9 SMAD9 HSD17B12 FTO SPAG17 DGKZ GGNBP2 GCKR LRRIQ1 WWOX LPP BABAM2 ADAMTSL2 ARHGAP1 LTBP3 STX1B NDUFAF6 PTPN2 NCKAP5 ARHGEF26 PUS10 DGCR8 MYRF LBH KIF5B WNT4 WNT2B TGFB2 PLEKHG1 ASAH2B CCDC198 COX14 DNAH11 PID1 HDAC4 SYK PARD3B SMAD3 AUTS2 NFATC1 NFAT5 IRS1 DISP2 DENND4C LAMA5 EFR3B DLGAP4 BDNF LRP4 CAMK2D RREB1 UQCC1 PTPRC DNM3 GCK KIFC3 CCDC102A GATAD2B AFF1 AHI1 TMEM35A XKR6 NEK4 PI16 NLRC5 HMGCR ATXN2 HLA-DRB1 UBASH3B UBE2R2 CMIP FNIP1 MKLN1 CARF VIT SULT2A1 KCNK13 SPI1 PITPNM2 HERC2 ZNF492 LRP12 IGF2BP1 DNMT3A TNFSF4 SARDH SLC26A9 CCN4 GTF2I PREX1 MLXIP IL2RA PPP1R14A ALPL F10 ZNF600 MIA3 HBP1 MACF1 RNF43 LIPA ADCY9 ACSM3 PLIN1 SIK3 AAK1 ARHGEF9 STARD13 ANKS1B TGFBR3 TNRC6C APOC1 CHRM3 SHMT1 PLCH1 ATG5 PBX1 CFL2 FKBP5 PDGFRL ADIPOQ FOXP2 SOX18 CFAP54 CDC14B BPTF SLC22A2 STARD10 PDE1A CYP21A2 NATD1 COL8A1 ANTXR1 CFAP70 ZNF888 INSIG2 ZEB2 TEF GNPDA2 KLHL26 AKR1D1 TM6SF2 ITPKA CCSER1 ACSM1 SLC22A11 COPZ1 AFF3 SPRED2 FANCA MYO5B FILIP1 PHTF1 UBE3C BCAS3 REXO1 INS MREG CCND2 PFN2 TAB2 CTC1 SPATS2L RAB40C KAT7 ADAMTS10 SKIL RAPGEF2 CALCB CEP68 TM4SF4 IFT57 ALDH1A2 MTA3 UQCC5 FYCO1 HIPK2 VCAN MAGOH PLCXD3 PRKCE SLAMF1 MUC22 VIRMA LTBP1 LRRC8E RUNX1 NEU3 IQCH CTLA4 C12orf43 SUFU TCF12 KAT2B VWDE WDR72 BFSP2 NEDD4 EYA1 NALF1 RIMS1 RAB31 TFAP2B NPC1 P3H2 MCC FAM13A ABCG1 CPSF6 PLPP3 SF3B3 MUC1 CASQ2 ADORA1 SOX5 RARS2 CHRNA3 PURG SLCO1B3-SLCO1B7 APBA1 DLC1 GRID1 MAP1A VSTM4 CPXM1 FRMD4B BTBD9 ABHD17C SYNE2 JPH2 FNBP4 RPS6KA2 DOCK4 SEMA6D A1CF CASZ1 TNIP1 DIAPH3 TAOK1 SGCD LDLR TNIK LMO1 KANSL1 GUCY2F ENPEP LRFN2 TMEM266 SOST CNOT10 FBXO11 SLC47A1 CREB5 TLN2 TCF7L2 WNT1 NDUFS4 PCGF6 CCL26 ASXL3 UGT1A6 UST DUOX2 IRF2BP1 USP32 CD247 ITPK1 SBF1 RHOT1 SP3 GGT7 KAT2A LRAT PRAG1 NFU1 BICC1 LRRN2 NFIX TSBP1 NCR3LG1 KLB NR3C1 SLC7A2 SKIDA1 ATP2B1 HNF1B KDM1B CD109 CWF19L2 ASCC2 JOSD1 ST3GAL4 ARVCF CEP63 IL12RB2 DDR2 ZBTB35 ETS1 SLC24A3 KLF5 RUNX3 SCGB1C2 EDNRA KATNAL1 FBRSL1 SIDT1 NAV3 PAM ARL15 TPPP ASH1L PDE10A PDILT SPOCK2 C1QTNF12 NQO1 KCND3 SVEP1 TBL1X MARCHF8 OVOL1 ABCG2 HLF TNFRSF11B TMEM128 BRCA2 MTARC1 WDR1 RAB5C PIEZO1 TRIM55 CRELD2 ATRNL1 TIPE3 POLR3H TMEM106B ILRUN LBHD1 ZNF512 CYP11B2 LMAN1L HIC1 CSTPP1 CDK6 PEX14 WSCD2 DMXL1 CALD1 POPDC1 DCHS2 MAP3K7CL IDE ATF1 MAMSTR FBXO22 SLIT3 ARHGAP15 SLX4IP JUND NAA38 TNS3 LCE3B C2 TBX5 ZC3H12C HNF4A MDM4 HDAC5 PKP1 CNTNAP2 NOTCH2 CADM2 OPCML SLC1A2 MOB3B KAT8 TMEM108 PLAUR ZZEF1 EYA4 SKAP1 RPP14 AGAP1 IPO9 STAG2 NRK PCDH18 RBMX NFIA SFMBT1 MORC4 LACTBL1 ACAD10 PTPRO SYNPO2L ANO2 EGLN3 FHL5 BAHCC1 EP300 C1GALT1 IL13RA1 CELSR2 ERAP1 C1S SS18 TSHZ3 UBASH3A D2HGDH STAG1 TINCR SLC12A2 EDARADD IL17C E2F3 MTNR1B SIPA1L3 HBQ1 LRRFIP2 SMAD1 FAM170B INPP4B CLIC1 STAT5A DOCK10 ZNF76 HTRA3 REEP3 SLC22A3 ARFRP1 GAPVD1 MAP3K10 SNF8 TACC3 SLC35F3 TUBG2 STING1 RASGRP1 CSF2RB COX16 KCNN3 MYT1L KIFAP3 ZNF385B TAFA5 HK1 ARID4B USP8 RASGEF1A TBCE ZNF652 ANKRD55 TGFBR1 SCN1A TBC1D5 OBSCN SEM1 EFEMP1 TRAT1 AGO2 TJP2 UPP2 TMEM135 UTS2B ZNF362 TFPI ABCA1 DGKH CHRNA7 APOLD1 LIMA1 NRXN3 TBCD TNFAIP8 FOXC1 GNAT3 NFATC2 CACNA1I EBF2 ANGPT1 BRSK2 SMARCA4 PLEKHM1 PHC2 CSMD1 POM121C CCDC34 PPARG MACROD1 HLX FADS2 WDR33 ITIH1 COL25A1 RORC RHPN2 CDKL1 ADH1B FOXE3 TPRG1 PLGLB2 ATG7 OPHN1 LRRC8A SBSPON CDH11 USP36 HHIP JCAD PJA1 DCDC1 FBN2 WIPF1 GRK1 PPARGC1A RGS7 MPPED2 DEFB119 POC5 NFKB1 FOXP3 LDB3 MED8 RBM6 ALG9 FEZ2 COL5A2 ADAM19 APOE KDM2B HUWE1 DMBX1 LPA ME3 SNTG1 AHR BSN JAK2 MUC12 CHCHD6 SYCE2 OTUD7B SH3BP2 ADAMTS7 KCNS3 R3HDM2 CLPTM1L RC3H2 PITX3 SWAP70 BAZ2A TRPS1 SLC17A3 COQ8A PLCL1 TLR1 CACNA1C AP3B1 CDKAL1 FLG BMP4 NRG1 TLR3 HHIPL1 TENM2 TNIP3 FBXO15 GHR SERPINB7 BACH2 LITAF ARHGAP21 PTPRK FOXA3 ERBB3 LRIG1 DDAH1 ANK1 GOSR2 PTPRB INSR ECM2 ADARB2 IL4R TSPAN14 GRIP1 CYP3A5 EFCAB13 SKI TNC PDE8B ELOC RAI1 ARHGAP27 CALR ADD1 SYN2 DUSP8 TRIM65 DCAF5 PUDP UMPS ERC1 PLGRKT CRTAC1 F11 SLC39A8 CDH2 ANKH SEMA3F GRK5 RP1L1 DHODH PPL DNAH1 ADAM23 TIAM2 HAS1 PLCL2 RAB5B NGF UBE2E2 MUC6 VDR SUGP1 IRAK1 SCN10A HAND2 PCSK5 CDH13 ILF3 RP1 GPC6 MLLT10 SCYL3 ENTREP1 CAMK2G FLNC ZCCHC4 INO80 ADK DPP6 MCMDC2 PRR5L HOXA10 EPHB1 TMEM165 CPS1 DOK4 GALNTL6 DPEP1 EIF4B EDC3 POLI TCP11 TMEM170A SGMS1 BEST2 AFAP1 MXD1 ZBTB46 RAD51C MAP2K4 AKR1B1 NIBAN1 PNPLA3 TCN2 TLE1 CRIM1 G6PD WNT6 GNAS ZGPAT DENND5B DCAF12 ASGR1 DAB1 INPP5B ACAP1 MEF2D PARD6B METTL6 S100A10 SESN2 KIF26A CCNJL RSPH14 CACNA1A CELF4 COL8A2 FGGY ELMO1 NPEPPS ADCY3 GNAO1 VWF ANPEP GFOD2 ZNF354C XXYLT1 SHROOM3 CCDC141 PNPT1 PRDM16 RECQL MIGA1 ABHD6 ERC2 BMP7 BAZ2B TYK2 SERPINA2 BYSL GPSM1 AXL COLQ SIK2 DNMT1 INHBC GPR158 FGF6 MORF4L1 COL4A1 RTEL1 DOCK8 ZFP36L1 ITPKB NEURL1 FAM53B AGMO MYH6

Column: 41586_2025_9272_MOESM5_ESM.xlsx-Quantitative_and_disease_binary-Unnamed_1
Genes (25): PLXNA3 SHE XXYLT1 TUBB8 HBB ZNF492 PALLD TDRD10 GAB3 LBHD1 G6PD GRID2 ANO2 SPOCK2 RPN1 ARSL TACC3 KIF4A UBE2Q2 ACKR1 MARCHF1 GNAT3 LIN7A MYO5B FCRL4

Column: 41586_2025_9272_MOESM6_ESM.xlsx-ACMG_SF3_2_pLoF_carriers-Table_S11_UKB_WGS_revealed_heterozygous_and_homozygous_carriers_of_pLoF_P_LP_variants_in_the_81_ACMG_genes; 41586_2025_9272_MOESM6_ESM.xlsx-ACMG_SF3_2_pLoF_carriers-Unnamed_2
Genes (81): MYH7 ENG GLA STK11 CACNA1S MYH11 ACVRL1 NF2 TRDN PMS2 KCNH2 PRKAG2 MEN1 APOB DSC2 ACTC1 RPE65 TGFBR1 DSP WT1 TMEM127 TSC2 BMPR1A SCN5A PTEN COL3A1 APC MSH2 MYL3 MLH1 SDHC LMNA ATP7B DSG2 CALM1 MYBPC3 VHL CALM2 ACTA2 FLNC BTD RYR2 OTC HNF1A PALB2 RYR1 SMAD4 RB1 SDHB TNNI3 RET BRCA2 LDLR MSH6 CALM3 FBN1 KCNQ1 BRCA1 MAX TMEM43 SDHD TGFBR2 DES CASQ2 HFE BAG3 TNNC1 GAA MUTYH PCSK9 MYL2 TPM1 SDHAF2 TNNT2 PKP2 TTR TSC1 SMAD3 TP53 RBM20 TTN

Column: 41586_2025_9272_MOESM8_ESM.xlsx-Binary-Gene
Genes (111): FLCN GJB2 CACNA1A PKD2 PIEZO1 UGT1A4 TG TSHR VWF IL33 ABCG2 APOC3 PCSK9 UGT1A5 BRCA2 SERPINC1 FLG PROC DNMT3A CALR RPL3L UGT1A1 NOD2 HBB COL4A4 FKBP9 CFH EXT1 VWA7 LRP5 MPZ EGFL8 F11 COL2A1 MYOC PKD1 MEN1 ACVRL1 GBA1 UGT1A10 SPAST LMNA FBN1 APC PARN COL1A1 ABCB4 SRSF2 SLC4A1 DDX41 COL4A5 IFT140 UGT1A9 TET2 AJUBA EXT2 ANK1 SMAD6 UMOD WNT1 ANGPTL3 ASXL1 PRPH2 LTBP2 SPTB SLC22A12 UGT1A6 MIP FRMD7 MYH7 SPG7 GLA CASR TMPRSS6 TTN SLC34A3 PTCH1 PROS1 GCK NOS3 SERPING1 F8 NCSTN UGT1A8 CHEK2 DSP ABCG5 UGT1A3 GJB1 APOB SLC22A2 TERT ENG GALT PSORS1C1 MYBPC3 SLC5A2 TLE1 UGT1A7 HNF4A GJA8 ENPEP PYGM TYR TSC1 MAP3K15 SORL1 FES HNF1A GIGYF1 LDLR

Column: 41586_2025_9272_MOESM8_ESM.xlsx-Quantitative-Gene
Genes (448): BCL2L1 FLT3LG PTPRH ABCB11 SVEP1 INSRR NPC1L1 CHEK2 TLN2 ITGAL IGFBP6 ARHGAP39 CD36 UGT1A9 UPB1 NLRC3 CHD2 ANK1 SAMHD1 ANGPTL8 GPR151 ITGA4 CRISPLD2 TRRAP TLK1 COL8A2 IGFBP3 TACR3 RRP12 DIDO1 ARHGAP10 DOCK5 TMPRSS6 ABHD15 COL4A4 SLC30A8 PFN1 EIF2AK1 LIPG ZC3H12B ANO5 ANKRD12 COL18A1 GPAM FCGRT GFPT2 APOC3 HHIPL1 TM6SF2 NBEAL2 PRPSAP1 HEATR6 LY75 POLB PKHD1 PPARG CEACAM1 UGT1A5 TERT JAML SVIL TPM4 DIAPH1 LTBP2 APOE DYSF ENPEP KALRN ABCB4 ABTB1 HBB EGLN2 CCND3 PHEX TTN SCUBE3 ZNF12 SLC6A19 PIK3C3 TFR2 HLA-C PKLR IHH UGT1A3 ORMDL3 EDEM1 CXCR4 TRIM58 IL17RA TMC8 LTBP1 UHRF1 IQGAP2 PKD1 IL5 CXCL2 PAPPA2 PCDHGB7 RNF10 JAK2 E2F8 RTEL1 TNFSF13 SRSF2 B4GALNT3 MYO9B ALDH1L1 MPO CAVIN2 RFC1 SPTB VPS13A MED17 ADAMTS10 GOT1 HBA1 GIPR PYGM ABCA1 SERPINF2 TRIM10 CNPY2 OBSCN CASR EMC10 MPIG6B GIGYF1 BAK1 TET2 WDR6 GP1BB SLC34A3 TET1 ZNF440 DENND4B SLC17A4 KLF2 RUNX2 CLHC1 NPR3 UGT1A10 HK1 GH1 S1PR1 EGLN1 ENPP1 ADAMTS3 AZU1 SLCO1B3 FIBIN LY75-CD302 APEH AKAP9 IGLL5 IFITM5 CALR PLD1 SIGLEC1 SBF1 TBC1D2B DGAT2 PLA2G12A TFRC HSPG2 ANKS3 LPA CLDN10 TNFRSF10B ASGR1 CNNM3 NRG4 SUPT5H APCS HNF4A GPLD1 SLC13A5 CGNL1 MAP3K15 CPS1 CST9L CST3 SLC25A37 PTPN11 KDM5B INSR ABCB10 IFRD2 HLA-DRB5 ACTN1 S1PR4 SMIM1 GPT GHRHR ZNF229 CCR2 HAL NOTCH1 NR1H4 SLC22A12 LDLR RNF186 COL27A1 SLC5A2 TSLP NIM1K AGPAT4 FNIP1 NRK MPL CETP USP49 POLE ABCG5 ELOVL7 CSF2RB UGT1A1 FLG ADAMTS17 LRP2 TRIM68 FES SERPINH1 ANGPTL2 DGKD TUBB1 SCMH1 ADAMTSL2 DPP9 SHBG ALPL ATP11C TNFSF10 GRAMD2A EXOC3L4 CAD CRISPLD1 PIK3R4 CXCR2 ASXL1 HSPA9 UGT1A6 MOB3C NR0B2 IGF2BP2 BTNL9 KLF1 RBM47 TNRC6B HMCN1 KITLG ARHGAP18 GP1BA CA1 IGFALS MYH9 GC ABCG2 BIN2 APOA1 LPL RASGRP2 THBS3 CISH ITGB3 UGT1A7 RRBP1 HBS1L PLTP GRK6 A1CF GGT1 DCLRE1B SLCO1B1 SSTR5 IRS1 ALAS2 SERPING1 STAB2 TMEM181 C2 UGT1A4 SMOX AHSP ZFAT STK38 PLIN4 PKD2 EPB42 DDR2 PDZK1 PARN ADAMTSL4 SLC7A9 CCDC66 NR1H3 TRIM40 CTSD UGT1A8 AMPD3 G6PD RRM1 HECTD1 CRP GP5 THPO PACC1 FGD1 SLC4A1 NPC1 BLTP1 R3HDM4 LCAT TRIM31 ZSWIM1 MSR1 SLC22A7 EPOR GHSR ABCC2 DNMT3A CLEC10A NEURL2 VWA7 PTOV1 CSF3R HMGA2 ANGPTL3 SLFN14 SLC47A1 COQ8A CYP2R1 DTL STAB1 APOA5 NLRP3 SEC23B SNX8 CLSPN CBFA2T3 G6PC1 TRIM27 PELO FAM111A PKD1L3 APOB E2F4 RTTN CLEC11A ABCA6 DHCR7 CD33 LIPC PIEZO1 SLC2A9 FOXA3 SCAMP2 PLIN1 ZNF770 CKAP2L ATR SBNO2 MROH2A PDE3B PLCD1 ALOX15 LCN8 TNFRSF13B EPB41 HBM PLG ZNF563 FBLN5 ZBTB45 CHTF18 IGF1R SLC12A7 GFI1B NR1I3 ACO1 PTPRJ RNF20 PLAG1 GHRH CNNM4 TYMP RGS11 NPR2 CREB3L3 ANGPTL4 CGN PFKM PFKL PCSK9 HTRA1 CXCL6 TIMD4 SIGIRR RASA3 SPHK1 SPTA1 HBA2 SLC39A5 SH2B3 GATM ARHGAP45 NR1I2 FGF23 IL33 HNF1A FLT3 RHOF RIPOR3 WRAP53 RHAG CPZ MC4R ACAN GP9 RASA2 ALB SLC22A11 RIN2 PEAR1 PCK1 MFSD12 TRPM7 INSC SCARF1 SLC22A2 RORC MKRN3 FLNB ANXA9 ITGA2B LARP1 GCK G6PC2 MRPL18 SLC34A1 GCKR GMPR SOCS5 TADA1 HMGCR FGF2 FGFR3 LOXL2 SCARB1

Column: 41586_2025_9272_MOESM10_ESM.xlsx-Binary-Unnamed_0
Genes (121): NUDCD1 CUL3 RGS21 SEMA3B TENT5D SART3 GLRA2 ZNF800 CATSPERG LAMA3 SPTB BRCA2 PCP2 SYT12 RIT1 SUSD5 DYNC2I2 PHTF2 FLCN BMP1 LAMA5 LIN52 EEIG1 TSHR FLG TMEM164 IKBIP NRDC COL2A1 ECM2 DNAAF8 DZIP1L KCNS1 TGM3 NCSTN PLA2G4E CNBP CR2 EFNA3 HSPA12A TSPO2 NCBP1 ELOA UGT1A1 NUDT11 TAMALIN IFT140 FBN1 BTBD3 FKTN TEPSIN BBC3 PCSK9 CAPN12 UBE2I HTR7 TMEM121B SLC34A3 GALNT4 RAB14 EDEM3 MOB3A DENND6B ABHD14B SCHIP1 CELF6 ZSWIM3 RIPK4 TSSK2 ABCB4 HBB CCL3 MYBPC3 GBP7 LRIG1 CDH17 RIDA GANC ATP5MC2 ATP6AP1 GADD45A ENG IL6ST PKD2 ZNF804A CHMP1B TNFRSF10A LDLR ZDHHC16 RPL7A HSD17B1 BIRC2 FOXH1 PIEZO1 MAP3K14 CBY2 PKD1 TTN GJA8 ZNF799 ZIM3 MAPKAP1 MTSS2 CASD1 GPR151 UBE2G1 B4GALT2 CALR THBS3 USP11 LAMC1 NWD1 TG DDX41 NXN ATP6V1E1 LYPLA2 APOB SLC4A1 TYR TET2

Column: 41586_2025_9272_MOESM10_ESM.xlsx-Quantitative-Unnamed_0
Genes (164): KLF1 ASGR1 CCR2 DNAJC28 RRP12 ATP1B2 OR2L13 SMIM9 CAD B3GNT7 ZBTB4 ABCC2 TTN CEACAM4 MRPL2 CGN CLSPN ZNF229 IGF2R GHSR INTS10 RANBP10 SMAD7 CSH1 CALM3 GPT DGKD PFKM B4GALNT3 UGT1A8 CEP162 PDXP PDZK1 RNF10 SLC34A3 COL19A1 PCSK9 SPTA1 ITGA2B SHBG PTPRH ZMYM6 KRTAP22-1 UGT1A6 JAK2 MROH2A TMEM181 EPB42 SORBS3 LDHAL6B CHEK2 MED17 CXCL1 SOX15 TET2 CPZ ABCG5 C2orf80 COL18A1 SLC2A9 UGT1A10 S100A9 APOA5 AMOT GHRH LCAT CACFD1 GPLD1 GRINA ALDH16A1 TMPRSS6 THAP11 ANGPTL3 CYP1B1 PSMC2 LIPC MED20 SLCO1B1 POLE PLA2G15 SLCO2B1 APOBEC2 STAB1 GNAS GP1BB MAFK IQGAP2 SLC22A12 ALB ABCB11 PKD1 LRRC75B ATG16L1 SEC23B TUBB1 SLFN14 CALR3 LPA GOT1 CLDN10 SCAPER SLCO1C1 ABCG2 GP1BA HJURP EXOC3L4 CDC42 APOC3 PIEZO1 CETP ACOT13 MPL ABCA1 BLTP1 LDLR IGFALS PLIN1 ASB1 ABCC11 UGT1A9 CYP2R1 FLG BYSL TMEM138 STEAP1 NUP35 BCL2L11 CBL UGT1A1 STAB2 CFAP126 CHTF18 HBB CELA3A SLC4A1 RHAG NPR2 SLC22A4 ABCB4 SLC22A3 SLC39A5 PDE6D ABCA6 APOB FBXW9 GGT1 SPP2 PLSCR5 SLC7A9 ACAN PKHD1 HSPA9 CD36 OBSCN APOA1 ALPL MAP3K4 SDSL IGLL5 CST3 SLC35G6 FCGR3A ATR KDF1
